Paper: PMC5055395
Source: Rummagene, which extracts columns of genes from supplementary tables. Genes are given as human symbols even where the study used another organism, and not in the table's order.

Column: elife-16996-fig3-data5.xlsx-Sheet1-Unnamed_1
Caption: at branch junctions. Accession numbers of protein sequences used in the analysis listed in **Figure 3—source data 5**  Accession numbers of protein sequences used in phylogenetic analysis of transient receptor potential channels.Text in gray represents hypothetical proteins or sequences with high BLASTX similarity.DOI: http://dx.doi.org/10.7554/eLife.16996.019
Genes (15): DCT MCOLN1 MCOLN2 MCOLN3 TRPA1 TRPC1 TRPM1 TRPM2 TRPM3 TRPM4 TRPM5 TRPM6 TRPM7 TRPM8 TRPV1
